Source: Rummagene, which extracts columns of genes from supplementary tables. Genes are given as human symbols even where the study used another organism, and not in the table's order.

Genes (9): SELL ITGAE CTLA4 TNFRSF18 ENTPD1 NRP1 NT5E LAG3 TIGIT
Column: 41392_2025_Article_2326.nxml-Table_1-Markers

Paper: PMC12521743
